Paper: PMC12897359
Source: Rummagene, which extracts columns of genes from supplementary tables. Genes are given as human symbols even where the study used another organism, and not in the table's order.

Column: ijms-27-01220.nxml-Table_2-Actin_Cytoskeleton_Organisation
Genes (27): DSTN, CSRP1, WDR1, CFL1, TPM1, TPM3, ARAP1, PARVB, CAP1, FLII, ROCK2, NCK2, FLNA, TPM4, ACTN1, ARPC1B, CNN2, CORO1C, NCKAP1L, TLN1, PFN1, ZYX, MYH9, PLEK, ACTR3, PDLIM1, TMSB4X

Column: ijms-27-01220.nxml-Table_2-Unnamed_3
Genes (23): COL6A1, THBS2, PODN, CBLN4, CLC, AEBP1, SERPINB1, FBLN5, RELN, CTSB, A2M, CDH2, FBLN2, FGG, IGFBP7, ADAMTSL2, ANGPT2, FGB, LTBP2, LTBP4, EMILIN1, DCN, ADIPOQ

Column: ijms-27-01220.nxml-Table_2-Unnamed_6
Genes (36): DNM1L, CFL1, TAGLN2, TPM3, ITGB3, NCK2, GP1BB, ACTN1, RAP1B, FGG, ARPC1B, GAPDH, SERPINB1, FGB, SBDS, LASP1, LY6G6F, COTL1, FLNA, CAP1, LIMS1, YARS1, PDLIM1, FERMT3, CD9, FLII, WDR1, TPM4, RAB27B, CNN2, MYH9, TLN1, DOK1, ZYX, EMILIN1, ATP2A3
